Paper: PMC6521726
Source: Rummagene, which extracts columns of genes from supplementary tables. Genes are given as human symbols even where the study used another organism, and not in the table's order.

Column: NIHMS1502930-supplement-10.xlsx-Sheet1-Unnamed_11
Caption: pLoF variants demonstrated genome-wide significant lipid associations across individuals of all three ethnic groups (**Supplementary Table 20**)
Genes (14): ANGPTL8 APOC3 BTN3A2 CD36 CPNE1 DOCK6 HBB LPL OR2J1 OR4C11 OR4X2 PCSK9 PDE3B ZNF229

Column: NIHMS1502930-supplement-5.xlsx-Sheet1-Unnamed_3
Caption: loci with effect estimates available in the 2017 GLGC exome array analysis summary statistics (**Supplementary Table 11**)
Genes (154): A1CF ABCA1 ABCB11 ABCG8 ACP1 ADCY5 AFF1 AKR1C4 ANGPTL4 ANKS3 ANXA9 APOB APOH ARHGEF15 ARL15 ASAP3 ATG7 BAHD1 BRCA2 C20orf173 CAPN3 CASP8 CCDC170 CD300LG CDC25A CELSR2 CHLSN CMIP CMTM6 CSNK1G3 CTSB CYP4V2 DAGLB DHX58 DNAH11 DNAJC13 DNM3 DOCK6 DOCK7 DOK7 EFNA1 ERLIN1 EVI5 F2 FADS1 FAM117B FAM13A FAM24B FCGR2A FGB FGFR4 FNIP1 FPR3 FRMD5 FTO FUT2 FUT8 GALNT2 GAS6 GCKR GPAM H1-5 HDHD5 HFE HLA-DRA HMGCR HNF1A HNF4A HPR IGHMBP2 INSR JAK2 JMJD1C KPNB1 LDLR LINGO2 MACO1 MARCHF8 MCU MET METTL25B MIDEAS MMAB MPP3 MPV17L2 MTARC1 MTMR3 NBEAL2 NF1 NSD1 NYNRIN PABPC4 PCIF1 PCK1 PCNX3 PDE3B PDXDC1 PEMT PEPD PGS1 PHC1 PHLDB1 PINX1 PLA2G6 PLCB3 PLEC PNLIPRP2 PNPLA3 PPARA PROX2 PSKH1 PXK RAB21 RAF1 RGS17 RIC8B RPS6 RSPO3 SBNO1 SEC16A SERPINA1 SERPINF2 SLC22A1 SLC25A17 SLC25A30 SLC39A8 SLC67A1 SNX13 SPTY2D1 ST3GAL4 STAB1 STARD3 STX4 SUGP1 TBC1D8 TCEA2 TIMD4 TMED6 TMPRSS11E TOM1 TOP1 TRPS1 TSPYL6 TTC39B UBE2L3 UNK VLDLR VTN WHRN ZC3H12C ZC3H4 ZFPM1 ZGPAT ZNF574

Column: NIHMS1502930-supplement-2.xlsx-HDL-C-S5-Unnamed_20
Caption: replication, 118 novel loci (from 142 lead variants) exceeded genome-wide significance (P < 5×10−8, **Supplementary Tables 5**)
Genes (26): ACOXL AGPAT5 ARHGEF28 BMAL1 CCND3 GAK MAP3K5 MBNL1 MEIS1 NCOA2 NFIC NPC1 PLA2G12A PLIN1 PRKAG1 RANBP17 RUNX1 SPIC SPRING1 SULF2 THRB TMEM106B TNFAIP8 TRANK1 TRIM2 VPS53

Column: NIHMS1502930-supplement-2.xlsx-LDL-C-S6-Unnamed_20
Caption: replication, 118 novel loci (from 142 lead variants) exceeded genome-wide significance (P < 5×10−8, **Supplementary Tables 5**)
Genes (23): ABCB4 BRWD1 COG5 COL4A2 DIP2B DMTN GAB2 GIGYF1 HDGFL2 IFT80 ITGA1 KLHDC7A LIMS1 OSGIN1 PEX14 PPP6R2 PRKCE RALBP1 SCAF4 SCAMP5 SNX8 TIMCC TMPRSS6

Column: NIHMS1502930-supplement-2.xlsx-TC-S8-Unnamed_20
Caption: replication, 118 novel loci (from 142 lead variants) exceeded genome-wide significance (P < 5×10−8, **Supplementary Tables 5**)
Genes (21): ABCB4 ACOXL BRWD1 CAPZA1 CDK6 COL4A2 DMTN DNMT3B ELF1 ELOC EYA3 GAB2 HEATR1 ITGA1 KPNA4 PEX14 PHGDH PRKCE RBM47 SMC6 TIMCC

Column: NIHMS1502930-supplement-1.xlsx-HDL-C-Unnamed_3
Caption: the 268 known loci for lipids met the genome-wide significance threshold (P < 5×10−8) (**Supplementary Tables 1-4**)
Genes (80): ABCA1 ACP2 AKT1 ALDH1A2 ANGPTL4 ANGPTL8 AOC1 APOB APOC3 APOE ARL15 ATXN2 BPTF CATSPER2 CD300LG CD36 CELSR2 CERS2 CMIP CNTLN DAGLB DGKG DNAH1 DOCK7 EDEM2 ERLIN1 FAM13A FPR3 FTO GALNT2 GPAM GPIHBP1 HNF4A INHBE INSR IP6K2 JAK2 KDF1 KPNB1 LIPG MAFF MARCHF8 MLXIPL MTARC1 MTTP MVK MYRF PABPC4 PDE3B PDGFC PEPD PGS1 PNPLA3 POC5 PPARG PSKH1 PTTG1IP RBM6 RSPO3 SBNO1 SCAF1 SCARB1 SETD2 SH3YL1 SIPA1 SLC39A8 SLC46A1 SNX10 SNX13 STAG1 TMPRSS11E TPH1 TRPS1 TSPAN16 TTC39B TUBGCP4 UVRAG VPS4A ZC3H12C ZNRF3

Column: NIHMS1502930-supplement-1.xlsx-HDL-C-Unnamed_4
Caption: the 268 known loci for lipids met the genome-wide significance threshold (P < 5×10−8) (**Supplementary Tables 1-4**)
Genes (110): ABCA1 ABCA8 ACP1 ADH5 ADRB1 ANGPTL1 ANGPTL3 ANGPTL4 ANXA9 APOA1 APOB APOE ARL15 BNC2 BRAP CAPN3 CD163 CD300LG CD36 CDC25A CEP68 CETP CHUK CITED2 CMIP COBLL1 COL18A1 DAGLB ERGIC3 ETV5 EVI5 FAM117B FAM13A FRMD5 FTO GALNT2 GPAM HAS1 HDGF HMGCR HNF4A HPR ICAM1 ILRUN INSR IRS1 JAK2 KAT5 KLF14 LACTB LCAT LDLR LILRA3 LIPC LIPG LPA LPL LRP1 LRP4 LYPLAL1 MAP3K1 MARCHF8 MIDEAS MSL2 MTARC1 MTMR3 MVK OSBPL7 PABPC4 PDE3A PDE3B PDGFC PEPD PGS1 PLA2G6 PLCB3 PLEC PLTP PNPLA3 PPARG PPP1R3B PRKAG3 PROX1 RBM5 RSPO3 SBNO1 SETD2 SLC22A5 SLC39A8 SMIM20 SNX13 SORT1 SPTY2D1 STAB1 STARD3 TMED6 TMEM176A TMPRSS11E TRIB1 TRPS1 TTC39B TYW1B UBASH3B UBE2L3 VEGFA VTN ZBTB42 ZC3H12C ZNF648 ZNF664

Column: NIHMS1502930-supplement-1.xlsx-LDL-C-Unnamed_3
Caption: the 268 known loci for lipids met the genome-wide significance threshold (P < 5×10−8) (**Supplementary Tables 1-4**)
Genes (56): A1CF ABCA1 ABCA6 ABCB11 ABCG8 ABO ALDH1A2 APOH ARHGEF15 ATXN2 BCAM C10orf88 CELSR2 CHLSN CMTM6 CREB3L1 CSNK1G3 DNAH11 DNAJC13 DOCK7 EHBP1 EVI5 FADS1 FUT2 GAS6 GCKR GPAM HBS1L HNF1A ILRUN INSIG2 JAK2 KPNA1 LIPG LLGL1 LPA MACO1 MTARC1 N4BP2L2 PCSK9 PGS1 PLEC PXK RP1L1 SERPINA1 SLC17A2 ST3GAL4 SUGP1 SYNJ2BP TMPRSS11E TREH UGT1A6 UNK VLDLR VTN ZFPM1

Column: NIHMS1502930-supplement-1.xlsx-LDL-C-Unnamed_4
Caption: the 268 known loci for lipids met the genome-wide significance threshold (P < 5×10−8) (**Supplementary Tables 1-4**)
Genes (88): A1CF ABCA1 ABCA8 ABCB11 ABCG5 ABO ACAD11 ADCY5 ANGPTL3 APOA1 APOB APOE APOH ARHGEF15 BRAP BRCA2 CD300LG CILP2 CITED2 CMTM6 CSNK1G3 CTSB CYP26A1 CYP7A1 DLG4 DNAH11 EHBP1 ERGIC3 EVI5 FAM117B FAM24B FRK GAS6 GCKR GPAM GPR146 H1-5 HBS1L HFE HMGCR HNF1A HPR ILRUN INSIG2 IRF2BP2 JAK2 LCAT LDLR LDLRAP1 LIPC LIPG LPA LRP4 MAFB MTARC1 MYLIP NPC1L1 OSBPL7 PCSK9 PEMT PGS1 PHLDB1 PINX1 PLEC PPARG PPP1R3B PXK RMI2 RPS6 SERPINA1 SLC22A5 SNX5 SORT1 ST3GAL4 STAB1 TIMD4 TM4SF5 TMPRSS11E TRIB1 TTC9 UBASH3B UGT1A1 UNK VIM VLDLR VTN ZFPM1 ZNF274

Column: NIHMS1502930-supplement-1.xlsx-TG-Unnamed_3
Caption: the 268 known loci for lipids met the genome-wide significance threshold (P < 5×10−8) (**Supplementary Tables 1-4**)
Genes (53): A1CF ABCA1 ACACB AFF1 ANGPTL4 ANGPTL8 AOC1 APOH ARL15 BTN3A3 CCDC93 CD300LG CEP68 CMIP COL18A1 CTSB DSCAML1 FGF21 FTO GALNT2 GAS6 GCHFR GCK GCKR HGFAC INSR KAT5 LIPC LPA MAFF MAP1A MAU2 MLXIPL MYRF NR1H3 PCK1 PDE3B PEMT PEPD PGS1 PINX1 PLA2G12B PPP1R13B R3HDM2 REEP3 SCARB1 SLCO1B1 SYN2 TCEA3 THADA TUBGCP4 VEGFB WWP2

Column: NIHMS1502930-supplement-1.xlsx-TG-Unnamed_4
Caption: the 268 known loci for lipids met the genome-wide significance threshold (P < 5×10−8) (**Supplementary Tables 1-4**)
Genes (93): A1CF ABCA1 ABCA8 ABCG5 ADH5 ANGPTL3 ANGPTL4 APOA1 APOB APOE APOH ARL15 ASAP3 BAHD1 CAPN3 CD300LG CEP68 CETP CILP2 CITED2 CMIP COBLL1 COL18A1 CTSB CYP26A1 CYP7A1 DLEU7 DLG4 FRMD5 FTO GALNT2 GAS6 GATA6 GCKR GPAM H1-5 HFE ICAM1 INSIG2 INSR IRS1 JMJD1C KAT5 KLF14 KLHL8 LACTB LIPC LPA LPL LRP1 LRP4 LRPAP1 LYPLAL1 MAFB MAP3K1 MCU MLXIPL MVK NAT2 NPC1L1 OSBPL7 PABPC4 PCK1 PDE3A PDE3B PDXDC1 PEMT PEPD PGS1 PHLDB1 PINX1 PLA2G6 PLCB3 PLTP PPARG PPP1R3B PRKAG3 RSPO3 SBNO1 SERPINA1 SLC22A5 SLC39A8 SNX13 TIMD4 TMED6 TMEM176A TMPRSS11E TRIB1 TYW1B UNK VEGFA ZBTB42 ZNF664

Column: NIHMS1502930-supplement-1.xlsx-TC-Unnamed_3
Caption: the 268 known loci for lipids met the genome-wide significance threshold (P < 5×10−8) (**Supplementary Tables 1-4**)
Genes (65): A1CF ABCA1 ABCA6 ABCB11 ABCG8 ABO ACVR1C ADH1C AKNA ALDH1A2 APOA5 APOC1 ARHGEF15 ASGR2 ATXN2 CELF1 CELSR2 CHD6 CHLSN CMTM6 COL18A1 DNAH11 DNAJC13 DOCK7 ERGIC3 EVI5 FAM117B GCKR GPAM HBS1L HMGCR HNF1A INSIG2 JAK2 KLHL8 LCAT LIPG LPA M6PR MACO1 MARCHF8 MLXIPL MTARC1 N4BP2L1 NR1I2 PARP9 PBX4 PCSK9 PGS1 PHLDB1 PLEC PNPLA3 RPL23A RPP14 SERPINA1 SLC39A8 SPRED2 ST3GAL4 TCEA3 TMPRSS11E TRPS1 UBE2L3 UBE3B UGT1A6 VLDLR

Column: NIHMS1502930-supplement-1.xlsx-TC-Unnamed_4
Caption: the 268 known loci for lipids met the genome-wide significance threshold (P < 5×10−8) (**Supplementary Tables 1-4**)
Genes (99): A1CF ABCA1 ABCA8 ABCB11 ABCG5 ABO ACAD11 ACVR1C ADCY5 ADH5 ANGPTL3 APOA1 APOB APOE ARHGEF15 ASAP3 BRAP BRCA2 CEP68 CETP CILP2 CITED2 CMTM6 COL18A1 CYP26A1 CYP7A1 DLG4 DNAH11 ERGIC3 EVI5 FAM117B FRK GCKR GPAM GPR146 GSK3B H1-5 HBS1L HFE HMGCR HNF1A HPR ILRUN INSIG2 IRF2BP2 JAK2 KLHL8 LACTB LCAT LDLR LDLRAP1 LIPC LIPG LPA LRP4 LRPAP1 MAFB MARCHF8 MTARC1 MVK MYLIP NAT2 NF1 NPC1L1 OSBPL7 PCSK9 PEMT PGS1 PHC1 PHLDB1 PLEC PNPLA3 PPARG PPP1R3B PXK RPS6 SBNO1 SERPINA1 SGPP1 SLC22A5 SLC39A8 SNX5 SORT1 ST3GAL4 TIMD4 TM4SF5 TMPRSS11E TOP1 TRIB1 TRPS1 TYW1B UBASH3B UBE2L3 UGT1A1 VIM VLDLR VTN WHRN ZNF664

Column: NIHMS1502930-supplement-7.xlsx-HDL-C-Unnamed_2
Caption: genes, including 194 that were significant in more than one tissue or lipid trait (**Supplementary Tables 13**)
Genes (142): ABCB9 ACD ACP2 ALOX5 ARHGAP1 ARID1A ARL6IP4 ATP6V0D1 ATXN7L2 BCL7B BLTP3A C1QTNF4 CCDC116 CCDC18 CCDC92 CD164 CDK2AP1 CELSR2 CEP170B CEP68 CNIH4 COL18A1 CSGALNACT1 CTSW CWF19L1 DAGLB DDB2 DNAH10 DNTTIP1 DOCK7 DPEP2 DPEP3 DR1 DUS2 EDEM2 EFCAB13 EIF2B1 ELMO3 ESRP2 FADS2 FAM114A2 FAM117B FIBP FNBP1L GALNT2 GRB14 GSDMA GSDMB GSTM1 GSTM2 GSTM3 HERPUD1 HMGN2 HS1BP3 HYAL3 IGHMBP2 IKZF3 ILRUN INTS10 KCTD10 LACTB LCAT LCMT2 LILRA3 LIPC LPL LRP4 LZTS1 MACF1 MADD MAP1LC3A MAP3K5 MARCHF2 MLXIPL MPHOSPH9 MRPL21 MST1R MT1E MT1F MTCH2 MYBPC3 MYH7B MYO5B NBEAL2 NFE2L1 NLRC5 NPC1 NPEPPS NR1D1 NR1H3 NUDT21 OGFOD1 OPRL1 ORMDL3 PABPC4 PAFAH1B2 PGAP3 PIGV PLA2G15 PRMT7 PRR13 PSMC3 PTPRJ PTTG1IP RAC1 RALGPS2 RANBP17 RAPSN RBM6 RFT1 RNF123 RPS28 SBNO1 SCARB1 SFMBT1 SH3YL1 SIDT2 SLC39A8 SNRPC SNX10 SNX13 STIMATE SV2A TBKBP1 TCTN2 TIPARP TMED5 TMEM258 TPM1 TRPC4AP TTC39B UBA7 UBE2L3 UBE3B VEGFB VMA12 YDJC ZC3H12C ZDHHC18 ZNF408 ZNF664 ZNF683

Column: NIHMS1502930-supplement-7.xlsx-LDL-C-Unnamed_2
Caption: genes, including 194 that were significant in more than one tissue or lipid trait (**Supplementary Tables 13**)
Genes (95): ALDH2 AMIGO1 ANKDD1B ARID1A ATP13A1 ATXN7L2 BLOC1S3 C10orf88 CACFD1 CARF CDK2AP1 CEACAM19 CELSR2 CPD CPNE1 DDX56 DHODH DHX38 DOCK7 EFCAB13 EHBP1 ELAPOR1 ENC1 EPB41L1 ERI1 EVI5 FADS1 FADS2 FAM117B FRK FUT1 GALK1 GATAD2A GBGT1 GCNT4 GEMIN7 GMIP GSTM2 GSTM3 GSTM4 HBS1L HECTD4 HP ICA1L ILRUN INSIG2 KANK2 KLC3 LDAH LITAF LPIN3 MAU2 MEF2B MFHAS1 MKRN2 MYO18A NBEAL1 NECTIN2 NPC1L1 NPEPPS NT5DC1 NTN5 OASL OPRL1 PARS2 PIGS PKN3 POC5 POLK PRMT6 PROCA1 PSRC1 PXK RAB34 RHCE RPP25 SARM1 SCAMP2 SDF2 SIRAL1 SMARCA4 SORT1 SP4 SPPL3 STKLD1 SURF1 SYPL2 TAF13 TBKBP1 TEFM TMEM116 TMEM25 TMEM258 TSEN2 VMA12

Column: NIHMS1502930-supplement-7.xlsx-TG-Unnamed_2
Caption: genes, including 194 that were significant in more than one tissue or lipid trait (**Supplementary Tables 13**)
Genes (112): ACP2 AFF1 ALKBH5 ARHGAP1 ATP13A1 ATRAID BABAM2 BCKDK BCL7B BUD23 CCDC92 CEP164 CEP68 CGREF1 CHD3 CILP2 CSGALNACT1 CTSB DDB2 DDX17 DNAH10 DNTTIP1 DOCK7 EFCAB13 ERI1 EYA2 FADS1 FADS2 FDFT1 FNIP1 GAB2 GALNT2 GATAD2A GMIP GRB14 HERC1 HERPUD1 HS1BP3 HSD17B11 HSD17B13 IGHMBP2 INTS10 KAT8 KRTCAP3 LCMT2 LPIN3 LPL LZTS1 MACF1 MADD MAU2 MEF2B METTL15 MFHAS1 MLXIPL MPP2 MRPL21 MSRA MYBPC3 MYL5 NECTIN2 NEIL2 NEO1 NFE2L1 NOB1 NPC1 NPEPPS NPIPA1 NPIPA5 NR1H3 NRBF2 NRBP1 NTN5 NUDT2 PABPC4 PAFAH1B2 PCSK7 PDXDC1 PEMT PLB1 POM121 PPM1G PPP1R3B PREB PRSS53 RAPSN RFT1 SH3YL1 SIDT2 SLC22A1 SLC39A1 SLC5A6 SNX10 SNX11 SNX17 TAGLN TBKBP1 TCEA3 TIPARP TMEM258 TOP3A TPM1 TRIM50 UBAP1 USP14 USP3 USP35 USP37 VEGFB VKORC1 YKT6 ZNF652

Column: NIHMS1502930-supplement-7.xlsx-TC-Unnamed_2
Caption: genes, including 194 that were significant in more than one tissue or lipid trait (**Supplementary Tables 13**)
Genes (108): ACD ACP2 AFF1 AMIGO1 ANKDD1B ATRAID ATXN7L2 BABAM2 BLMH BLOC1S3 C1QTNF4 CACFD1 CARF CCDC116 CDK2AP1 CELSR2 CGREF1 CMTR2 CPD DAGLB DDX56 DHODH DHX38 DOCK7 DUS2 EFCAB13 ELAPOR1 ENC1 ESRP2 EVI5 FAM117B FRK GAB2 GBGT1 GCNT4 GOSR1 GSTM3 GSTM4 HBS1L HECTD4 HERPUD1 HP HSD17B13 ICA1L ILRUN INSIG2 KANK2 KRTCAP3 LCAT LDAH LIPC MKRN2 MLXIPL MTCH2 MYO18A NBEAL1 NLRC5 NPC1L1 NRBP1 NT5DC1 OASL PAFAH1B2 PARS2 PCSK7 PGAP3 PIGS PKN3 PLA2G15 POC5 POLK PPM1G PPP5C PROCA1 PSMC3 PSMG1 PSRC1 PTPRJ PXK RAB34 RHCE SCAMP2 SDF2 SIDT2 SLC22A3 SLC5A6 SMARCA4 SMC4 SORT1 SP4 SPPL3 STKLD1 SURF1 SYPL2 TAF13 TAGLN TCEA3 TEFM TMED5 TMEM116 TMEM25 TMEM258 TSEN2 UBXN2B USP3 USP35 VAV2 WDR5B YDJC
